Gene lists read by software from the paper's tables and supplementary files (Rummagene). Names were converted to human gene symbols, whatever the organism studied; row order is not kept.

Genes (19): MKRN2 IFIT1 PCBP4 DDX4 PTGES3L-AARSD1 HENMT1 ACO1 OAS2 ZNFX1 PARP12 GEMIN2 PCF11 CELF2 INTS10 ZC3H12D RNASE3 SECISBP2L RNASE13 MKRN3
Column: Table_1.docx-1-RBP_name
Caption: response to viruses and regulation of mRNA metabolic processes by GO and pathway analyses (**Supplementary Table 1**)  Click here for additional data file

Genes (9): INTS10 PCF11 DDX4 RNASE3 OAS2 PCBP4 RNASE13 ZC3H12D ACO1
Column: Table_1.docx-2-RBP_name
Caption: response to viruses and regulation of mRNA metabolic processes by GO and pathway analyses (**Supplementary Table 1**)  Click here for additional data file

Paper: PMC8362834
